Paper: PMC7812288
Source: Rummagene, which extracts columns of genes from supplementary tables. Genes are given as human symbols even where the study used another organism, and not in the table's order.

Column: JCMM-25-892-s002.docx-0-mRNA
Caption: and 240 down‐regulated lncRNAs. The top 20 DEmRNAs and DElncRNAs were listed in Table **S1**  Table S1‐S2  Click here for additional data file
Genes (20): CACNB2, GCOM1, ATP6AP2, ZSCAN4, SACK1D, ZDHHC20, GPNMB, R3HDM1, RPL4, FKTN, TOPORS, PRPSAP2, OSBPL8, FRMD5, RTN3, WDR1, PTPDC1, PALM2AKAP2, ACTR1A, CNOT6

Column: JCMM-25-892-s002.docx-2-Oncogene
Caption: and 240 down‐regulated lncRNAs. The top 20 DEmRNAs and DElncRNAs were listed in Table **S1**  Table S1‐S2  Click here for additional data file
Genes (72): MYB, LCK, NECTIN4, CFLAR, FNDC3B, ARHGEF2, MPST, YAP1, TFE3, ATF3, TNFRSF1B, HMGA2, NPM1, EGFR, LDHB, MERTK, PTP4A1, GALNT10, PSIP1, SFPQ, TINCR, NFIB, BOC, FOS, S100A8, SQSTM1, SNAI1, FOXP1, CREB1, JAK2, NCOA3, LCN2, CCN4, PTK7, KMT2A, DDIT3, AXL, YY1, ASPSCR1, HNRNPA1, DAXX, TBC1D1, SALL4, MRTFB, FDPS, SREBF1, AURKA, PPM1D, TCF3, BAIAP2L1, PDZK1IP1, GLI1, MST1R, IGF1R, TPD52, CRYAB, BCL6, MUC1, ROS1, EEF1D, FYN, BANP, YY1AP1, CUL4A, SACK1D, BCL3, BIRC3, MEFV, GNAS, CUX1, EEF1A1, PLAG1

Column: JCMM-25-892-s002.docx-2-Oncogene_1
Caption: and 240 down‐regulated lncRNAs. The top 20 DEmRNAs and DElncRNAs were listed in Table **S1**  Table S1‐S2  Click here for additional data file
Genes (72): SS18, JUP, SRSF2, IRF2, AKT1, AHI1, RHOC, EWSR1, MNAT1, ITGA3, CREB1, URI1, GALNT10, PML, ELK3, NEDD9, IKZF1, DNPH1, RRAS2, RPL23, BMI1, TFCP2, PDGFB, HLF, HMGA2, CDK4, SET, BAX, MACC1, KDM5B, LMO3, SGK1, COPS3, SSX2B, AKAP13, NFIB, FGFR2, PIR, RAB8A, VAV2, CYP24A1, PPP2R1A, MDM2, CBX7, PTK7, DCUN1D1, DAXX, CUL4A, MAML2, ILK, ETV1, FOSL1, PIK3R1, GPM6B, RINT1, MECOM, CYGB, ZBTB16, MPST, CAV1, CTNNB1, UBE2C, MFNG, SETDB1, CABIN1, NUP214, RAF1, UHRF1, SKP2, CXCL1, ETV6, CSF3

Column: JCMM-25-892-s002.docx-3-TSGs
Caption: and 240 down‐regulated lncRNAs. The top 20 DEmRNAs and DElncRNAs were listed in Table **S1**  Table S1‐S2  Click here for additional data file
Genes (111): AMH, APC, TOPORS, TANK, FAT1, LHX6, POU2F3, VEGFA, MEN1, GBP1, BRSK1, GSN, KCNRG, NUPR1, GLI1, HIVEP1, PLA2R1, HBP1, PEA15, DPH1, DICER1, RAD23B, EEF1A1, SALL4, CBFA2T3, EYA4, PYHIN1, BCL2L11, DOK1, NDRG2, INTS6, NRSN2, ARB2A, EPHB3, SMAD4, EGLN3, SLC39A1, GADD45B, TNFRSF12A, CMTM3, ATF3, CEACAM1, DNAJC11, GANAB, BTG2, STRADA, YAP1, CREM, ANXA7, EGR2, PKNOX1, CDKN1C, PRKAR1A, SMARCB1, BMPR1A, KRIT1, ZMYND11, PYCARD, PRDM1, BIN1, PRDM2, TCF3, TCF4, PPARA, BRD7, NOTCH3, PTPN2, DUSP6, PHF6, ATM, SHQ1, FLCN, GORAB, HSPD1, PRICKLE1, WDR11, PRODH, MST1R, NRCAM, BRCA1, ACY1, PHB1, BTG3, SEMA3F, BLNK, HINT1, EXTL1, MBD4, ZMYND10, CASP8, HLTF, BRF1, IL17RD, PCDH9, DAPK3, CUX1, LITAF, BMF, NDRG1, ZYX, CYB561D2, BBC3, NPM1, CD82, FOXO6, HSPB7, BANP, CADM1, TNFSF9, PKD1, NR4A1

Column: JCMM-25-892-s002.docx-3-TSGs_2
Caption: and 240 down‐regulated lncRNAs. The top 20 DEmRNAs and DElncRNAs were listed in Table **S1**  Table S1‐S2  Click here for additional data file
Genes (115): MAPK10, LRIG3, SLC39A4, NBN, CDH4, PLA2R1, ST7, GORAB, DNAJB1, PPP2R5C, MARVELD1, DFFA, ITGB1, CYGB, XRCC5, PPP2CB, STRADA, AHNAK, IKZF1, BRMS1, PML, ABCG2, EXT2, LIMA1, ZBTB16, PPM1A, CASP2, KRIT1, PLK2, ALDH1A2, ZMYND11, GADD45B, TET2, PTPRK, KCNRG, KDM6A, INTS6, PRDM2, TSC22D1, OSCP1, SAMD9L, PEA15, ING5, KMT2C, ARID1A, CNOT3, VEZT, MAP3K4, ETV6, MT2A, HDAC3, SKP2, EHF, TCF7L2, MFSD2A, NF2, NRF1, HTRA2, IRF1, CCNDBP1, CREM, PDCD4, DKK1, PHB1, RHOBTB2, IGFBP3, MDC1, ILK, SDHA, CXXC4, RBM4, CAV1, PBRM1, BAX, CITED2, BRCA2, CAMTA1, ING3, IKZF2, CIZ1, CSNK1A1, DLG1, STK10, SMARCA2, MAX, RINT1, CNDP2, CBFA2T3, RASAL1, DAB2, EGLN3, MBD4, ZNF185, WWOX, TSC1, HINT1, FBXO31, RIGI, RBM5, GNMT, TGFBR2, CDK2AP1, EZH1, CLU, BMAL1, MTSS1, PPP2R1B, TCHP, S100A2, JUP, FOXP1, IFT88, SPRY4, AHRR, RPS6KA2

Column: JCMM-25-892.nxml--Genes
Caption: by F. nucleatum infection in cancers confirmed in previous studies were summarized in Table **4**  Reported genes involved in Fusobacterium nucleatum‐associated tumoursCARD3 LC3‐II P62CREBBPTNFSF9ANXA1ANO1CEACAM1BIRC3ATG7 ULKBECN1CCL20
Genes (8): BIRC3, BECN1, CREBBP, CEACAM1, ANXA1, CCL20, TNFSF9, ANO1
